Paper: PMC7827374
Gene lists read by software from the paper's tables and supplementary files (Rummagene). Names were converted to human gene symbols, whatever the organism studied; row order is not kept.

Column: ijms-22-00569.nxml--Symbol
Caption: response to OA may be significantly different in males and females. As listed in **Table 4**  Genes with different multiples of change in females and malesOA vs. HealthyLog2FCCOL1A1COL1A2MXRA5THY1TNFAIP6
Genes (5): COL1A1, MXRA5, TNFAIP6, THY1, COL1A2
